Paper: PMC8780915
Gene lists read by software from the paper's tables and supplementary files (Rummagene). Names were converted to human gene symbols, whatever the organism studied; row order is not kept.

Column: insects-13-00047.nxml--Factor
Caption: the initial group of items in factors F1 and F2 were higher than 0.9 (**Table 4**)  Validation of FA through Cronbach’s alpha calculationNF1F2F3F4F5F6F7F8F9F10F11F12F13F14
Genes (10): ATP5PF F10 F11 F12 F2 F3 F5 F7 F8 F9
